Paper: PMC8872751
Source: Rummagene, which extracts columns of genes from supplementary tables. Genes are given as human symbols even where the study used another organism, and not in the table's order.

Column: jrd-68-012.nxml--Description
Caption: group. The volcano plot clearly displayed DEGs between the control and TGFB1 groups (Fig. 2A**Table 1**)  Top ten upregulated and downregulated genes in bovine luteinizing follicular cells treated with TGFB1 compared with the untreated controlsRAB25ASGR1TUBA1DIGSF5FOXB1GJC3AREGGSTA1CLDN1EREGEPPINAMELXCYSLTR1SLC2A5PAG2IL1RNCRLF1COL1A1SERPINB5PITX2
Genes (19): AMELX, AREG, ASAP1, ASGR1, CLDN1, COL1A1, CRLF1, CYSLTR1, EPPIN, EREG, FOXB1, GJC3, GSTA1, IGSF5, IL1RN, PITX2, RAB25, SERPINB5, SLC2A5
